Gene lists read by software from the paper's tables and supplementary files (Rummagene). Names were converted to human gene symbols, whatever the organism studied; row order is not kept.

Genes (527): BBS9, OTUD3, SYNE1, BCR, SLC25A25, ADCY2, PMEL, CFL2, P2RX4, NUDT13, ZNF57, CNGA4, PRPF6, POLRMT, VPS13B, KIF15, NES, NRXN3, ASB17, APC, RNF212, ARSK, RARG, PRPS1L1, WDR87, ADCY7, FERMT3, LCA5, CLVS2, RASSF2, LINGO2, GABBR2, ZNF19, MYO9A, LRRC32, DUSP8, AKAP9, MYPN, KIF19, CADPS2, HAPLN1, AKAP3, IQCJ, RD3, CPN2, ADPRHL1, SUPT6H, PCSK4, RYR3, FCAR, KRT33A, PNMA3, MYL9, SYT3, GDF10, ZMYND12, DNAH5, ERCC6L, ITGAD, SIPA1L2, MACF1, RYR1, CFAP157, MTUS2, ITSN1, MYH9, ACTR2, EIF2D, H6PD, GCLC, SERPINE1, UBE3B, LRCH2, MYH15, RUFY1, CDC25C, ASZ1, GLB1L, KCNH5, PLXNC1, OR4K2, PON3, DGKH, ZNF195, GAS6, RPS6KA3, CGNL1, MAPRE2, PIK3C3, MYH8, MUC6, MLKL, TALDO1, ACSBG1, SYT4, EIF3A, UNC45B, GALNT17, PKP2, BLTP3B, BRD1, PRAMEF7, TRIM13, SDF4, DMXL2, MYO1G, CLIP3, TOX3, PPL, ITPR2, CNGB1, ZNF224, SLC20A1, DTNA, TRPM6, SNAP91, ALMS1, ASPM, PFDN5, MORC3, PROCR, ACCSL, MED10, PRIM2, PER1, DNAH3, PPP2R5E, LRRC15, ZCCHC12, TLR3, TTC7A, SEC23A, NRG3, FRY, ANKHD1, TEX13B, CABLES2, NAA50, UTP14C, PLCB3, FREM1, CNTNAP5, CCDC154, TRPM2, ARID1A, ADAR, BMS1, SYNRG, KRT84, PARP4, SEMA4G, PDE4DIP, LRRC59, ELAVL4, NXF3, FZD5, GPATCH2L, MYO7A, C10orf67, RIF1, DYDC2, PWWP3B, SLC25A11, URB2, ANKRD26, ZSCAN18, ZNF98, NDEL1, MAML2, INSC, CASP8, RPAP1, ZNF382, CCDC83, MLH3, KRT79, CCDC150, FRYL, EIF3B, USP26, CPOX, TIGD6, VPS13C, OR52I2, RPTOR, ACAD10, SEC23B, PIK3CG, PHC1, RBP3, EPHA3, TTC14, ACP6, C5orf34, CA10, HAUS1, COL1A1, GALNT8, RGS22, SYNE2, SHROOM2, NTRK1, HOOK2, TTC16, ZNF530, FCRL1, VIP, LENG8, NPM3, CD34, CAPN7, CBL, ADARB2, PLCB4, ATCAY, ARHGEF11, ARHGAP45, CCR8, KIF20A, FAM186B, PTK7, GPR155, TRAK1, MYO1A, AP4M1, IL17RB, SLC45A3, TAF4B, OSTM1, GPAA1, PCDHGA2, SH3PXD2B, TMEM132D, PTPN5, COX5A, EPC2, H2AC1, AOX1, PYROXD1, KCTD11, BCAT1, ZNF543, WDR76, AP3M2, EXOC1, AXL, ZNF879, PTPRZ1, CDK5RAP2, CREB3, GAS2L2, C22orf42, SAMD14, CLIP1, KRT35, PRKCH, APPL1, KRT36, GNA13, MTIF2, TEX10, AMPH, RNF214, MANBA, MTOR, AKT3, TBC1D5, RTL4, MAN2A1, CCDC54, TOGARAM1, PEX5L, NIBAN2, DHX30, DCDC2B, CCDC78, PRDM1, RTN2, KCNH7, VAV3, FRMPD1, RNF17, CASP4, LBX1, HSPA4, THSD1, CPXM1, RCE1, PCNT, FTMT, FARSB, ACTRT2, DNAH7, TSGA10, KHK, ZFC3H1, KATNIP, MEIOC, FANCM, SRGAP1, SPATA31H1, PCLO, DDIT4, TAF1, ADCY9, CD300C, TTC13, TCP11L2, RNASEH2B, CD180, FRMPD2, STAU2, PODN, WARS2, MYO5C, MMS19, CSTF2, FAT2, USP21, EXD3, NANS, FTCD, DOK3, PHLPP2, PSMD7, FLRT2, EPG5, P3H4, ATP6AP2, TRAF7, RSPH14, LRRC8C, FRAS1, PDE1B, ADCY4, SCRIB, TPTE, SH3TC2, RET, SEC23IP, MTMR8, CFAP251, RPS6KA6, ZSCAN4, PGR, ACTN4, MOB2, PCDHGC3, ADGRV1, MBIP, PRPH, UPF2, DNMBP, APOB, GUCY2F, PGA4, AK8, ABCG2, TFAP4, SPTA1, CHD8, ABCA9, RAB11FIP1, RYR2, USP31, ARHGAP18, SKIC3, KMO, ALG6, LRFN5, ZNF93, ERBIN, DCLK1, SMAD4, SNX2, CSMD2, F13A1, RNF128, EIF4A1, INPP4A, EIF3J, NIN, NR1I3, SFMBT1, MVP, KCNT2, ASTN2, GFAP, CCDC146, ABCC3, AOAH, TIGD3, HSD3B2, ZNF875, UPP1, SMARCD3, PBRM1, UNC79, VPS53, SNRNP200, UACA, RSPH10B, MAP4, ZC3H12A, MYO16, ZSWIM4, ADCY3, DCP1B, CD1E, LRRN3, ING5, ASTN1, IL31, FLRT3, MELTF, PHF21B, ARHGAP44, PON2, TIMP3, NLRP7, PHEX, PDIA4, RNF148, ZNF454, C2CD3, GLI1, RETREG1, PTER, DBX2, ZNF267, GOLGA1, IDI1, AHCY, EXOC2, POU6F2, ACTN2, CSNK1G2, DNAH12, LRRC40, TRAP1, EGFL8, EAF1, CCDC88C, ITGB4, H2AJ, LNX2, SCHIP1, EHMT2, INTS3, NCKAP1L, NECTIN2, AMZ1, DDX3Y, RAF1, CCNB3, PARP10, SERPINH1, HROB, TP53, GANAB, DYTN, PRAME, NCAPG, NUP160, FAM184A, F8, LINGO4, FSTL5, MYH1, MKI67, ANO8, DCDC1, CCT6B, ITPRID1, TSGA13, LUZP2, GBP4, SYT13, KATNA1, SEC22C, XDH, ITPRID2, SLC25A3, NAT1, OR5D18, GTF2H3, TRPC6, NF1, GRK5, FIGNL1, RTL1, BAIAP2, NCAPG2, OR2T12, RASL11A, MYO18B, IL27RA, PNPLA6, SIN3A, RTN3, HEG1, PCOLCE, MYH11, NLRC5, COL2A1, ZNF773, PKD2L1, KCNG4, NLRX1, THAP9, ZNF560, WRN, ZNF569, COMMD4, ENG, CATSPER2, SPMAP2, APAF1, SYTL5, SALL3, PMFBP1, TMF1, ACSM1, TXLNG, BCAS1, ZNF215, DSP
Column: srep25869-s3.xls-Sheet1-Gene; srep25869-s5.xls-Selection-Gene
Caption: Supplementary Information

Genes (431): ACIN1, MYOF, TEC, DLX4, GRIN1, SFMBT1, GTF2IRD1, RBM25, CHAF1B, GARNL3, ADCY9, TBX21, HMCN1, WDR44, DKK2, MBD5, REV3L, RIF1, CAPN14, LDB1, USP30, PCMTD1, SLC19A1, PRDM2, USP36, SMARCA2, ESRRB, ADAM29, SOD3, NCAPD3, ZFPM2, CHD8, PAPOLG, FAM161A, PNMA3, NSD1, BMP15, TMX1, DDX17, DGKI, METTL16, FER1L6, DLX3, VPS72, POU4F2, KLHDC4, AHDC1, FBXW7, LPIN3, VRK1, TCF20, ZNF770, DDX31, DUSP7, WDR74, POLD3, BEND3, SCN11A, EZH2, JARID2, PHF23, SRRM2, DDX27, KIF23, UBXN7, NRIP1, KCNC4, UNCX, FOXP3, EN2, PHF13, VSX2, OLFML1, FAM133A, CHTF18, RERGL, MTBP, ZKSCAN1, CHMP4B, ADAM10, HIVEP2, NKTR, BGLAP, SUSD3, MAS1L, SVIL, ESRRG, TFPI, SNX33, PCMTD2, ZFHX4, TULP1, MKI67, C1orf141, MST1R, SP140L, SCUBE1, CCDC137, TRIT1, TFPT, ZRSR2, SLX4, LHX9, MYO3A, CHMP4C, ZNF75A, SP100, UBR4, TCOF1, TMEM198, ENPP2, PRM2, LRP1B, HELZ, GPR83, LDB2, STXBP5, DNMT1, NKX2-1, ATF6, DSP, ARHGAP20, ZNF507, IRS1, HPSE, DDX11, PAK6, LYST, SART3, MYBL1, AIDA, FBXO28, SCN5A, POU2F2, AFAP1, NOC3L, POLR1G, MLXIPL, POU3F1, RAPGEF2, AKAP13, PHF20, NKX2-4, SMARCAD1, NEUROD6, MCM3, PAF1, SHC3, ADAM23, MED15, ESX1, HMX3, OPN5, MTHFSD, PHRF1, MRPS15, INTS3, BAZ1B, HNRNPU, GANC, NOM1, SMARCA4, CLGN, CLCN5, BTC, SCN3A, UBE2O, CDC25A, BACH1, RPL28, ABCA1, POU6F2, UTP23, SNAPC4, PRNP, BRCA1, STAG3, BMP3, NEXMIF, PPP4R3B, PTPRD, TMEM200C, POU3F2, IL1A, DDX18, CSPG4, ADAM9, DENND1A, ADNP, PHTF2, SYT10, NPSR1, POU3F3, USP40, BAZ2B, GATA6, SCAF4, POU4F3, CHRM3, DDX42, MPHOSPH8, SETX, ZNF212, FTSJ3, SASH1, RAD54L, IQCB1, LYAR, USH1C, DCAF4L2, MANBAL, ZNF292, HOXC12, MSC, PSME3IP1, MSX1, GTPBP4, LAYN, KIF22, ANKZF1, KCNC2, TRPV3, GMEB2, CHST2, SORCS3, INSL4, CSNK1G2, CHD3, RSF1, RELB, FAM53A, NPHP4, RBM15B, IFI16, CSNK1G3, CDK13, WDR3, NPEPL1, NUB1, MED12, NKX1-1, INSYN2B, CD19, THRAP3, LBX1, PKDREJ, DLG1, CTR9, SLC7A6, WDR46, LMO7, SCARF1, DCBLD2, PANX2, TMC3, JDP2, NOTCH1, TMEM72, TRIM24, LDAH, DNTTIP2, C10orf62, FBN1, ZFR, CASZ1, MBTPS1, EIF3E, SYT9, AFTPH, STK17B, ZBTB7B, DNTT, POU1F1, JAG1, TRIM66, MYO9A, VPS13C, FOXK2, NFE2L1, PHF12, NFE2L3, ESCO2, SYNPO2, STAU2, ZRANB2, PYGO2, SPTA1, FAM13C, CDC25B, ZC3H6, SYCP2L, TUB, RNF111, CCDC27, FECH, MSX2, ZNF318, NFE2L2, ATXN1, POFUT3, FCGR1A, OTUD5, KL, MEPCE, NCOA3, CAMK2A, SRPK3, SFMBT2, POLR3C, SYT5, UBA2, MGAT5, TTLL13, PCLO, CBX7, NSD2, AKAP12, ERCC5, JAG2, DIP2C, SULF1, BUD13, ACSL1, EZH1, FRMPD1, LRSAM1, TRAIP, TSPOAP1, SOX21, DNAJC14, HERC5, PLEC, THOC5, PHF1, GRM4, SLCO6A1, VWA3B, DLX5, GARIN4, ZNF644, BARD1, OGFR, TULP2, CHST11, SBNO2, MET, CXADR, QSER1, MMP2, SF3B1, ZBTB38, TRIP12, NFE2, TFAM, ZC3H14, DZIP1, JMJD6, PTPN2, PTGER3, PPIG, MYO16, EIF4G1, FAM47B, SCARF2, ZC3H4, ASTN1, RNPS1, POU6F1, PTHLH, BRPF3, ZFHX3, MCTP2, ISG20L2, ABCA6, DLX2, ARL4C, SUGP1, ASH1L, SHOC1, PRKD3, MED12L, ZFAT, LAMA2, TAF1L, VPS8, KALRN, FMR1NB, TMEM135, KIF1C, CHD4, CEP350, NGF, HDGFL3, RREB1, FOXI1, DEDD, BAHD1, SNURF, CDK12, SCN1A, APLNR, BRWD1, ANKHD1, RSRC1, ANKRD2, ATAD5, XRCC1, EOMES, ZC3H13, HAPSTR1, SETD5, BACH2, NFIX, ARID5B, FOXK1, F5, SRRM4, PRRC2A, ORC6, HERC2, TRAT1, LARP1, ZEB2, GAS2L2, DGKB, WBP4, FAM204A, SLC4A3, PRG4, POU3F4, TMEM44
Column: srep25869-s2.xls-Candidates-Gene
Caption: Supplementary Information

Paper: PMC4865848
